Paper: PMC8223001 (part 2 of 6)
Source: Rummagene, which extracts columns of genes from supplementary tables. Genes are given as human symbols even where the study used another organism, and not in the table's order.

Column: Table_1.XLSX-DEGs_in_11_MacaqueBrain_regions-Unnamed_16
Genes (2384): A2M, AAAS, AAK1, AASS, ABAT, ABCA5, ABCB1, ABCC3, ABCG2, ABCG4, ABHD3, ABI3, ABI3BP, ABLIM1, ABLIM2, ABT1, ABTB3, ACACB, ACADSB, ACAT2, ACHE, ACKR3, ACLY, ACP6, ACSBG1, ACSF2, ACSL1, ACSL3, ACSS1, ACSS2, ACTN1, ACTN2, ACYP2, ADAM23, ADAMTS15, ADAMTS5, ADAMTS8, ADAMTS9, ADAMTSL1, ADAMTSL2, ADAP2, ADARB1, ADCY1, ADCY2, ADCYAP1, ADD1, ADD2, ADD3, ADGRA1, ADGRD1, ADGRE5, ADGRG2, ADGRL3, ADGRV1, ADISSP, ADORA2B, ADORA3, ADPRHL1, ADRA1B, AFAP1L2, AFG2A, AGBL1, AGBL4, AGBL5, AGFG1, AGFG2, AGO4, AGPAT4, AGT, AGTPBP1, AHCYL1, AHCYL2, AHNAK, AHNAK2, AIF1L, AIFM3, AK5, AKT1, ALDH1A1, ALDH1A3, ALDH1L1, ALDH1L2, ALDOC, ALK, ALPK1, AMIGO2, AMOTL2, AMZ1, ANGPT1, ANK1, ANK2, ANKDD1A, ANKH, ANKK1, ANKMY2, ANKRD33B, ANKRD34C, ANKRD35, ANKS1B, ANLN, ANO3, ANO5, ANOS1, ANTXR2, ANXA11, ANXA6, AOPEP, AP2B1, AP3M2, APBB1IP, APLN, APOBEC2, APOD, APOE, APOL2, AQP6, ARAP1, ARAP2, ARC, ARF6, ARFGAP3, ARHGAP10, ARHGAP22, ARHGAP24, ARHGAP26, ARHGAP28, ARHGAP29, ARHGAP31, ARHGAP32, ARHGAP33, ARHGAP42, ARHGAP44, ARHGDIB, ARHGEF17, ARHGEF3, ARHGEF6, ARHGEF9, ARID5B, ARK2C, ARL11, ARL9, ARMCX6, ARRDC2, ARRDC3, ARRDC4, ART3, ASAP1, ASAP3, ASIC1, ASIC4, ASPA, ASPHD2, ASPN, ASTN2, ASXL1, ATAD5, ATF3, ATF7IP, ATG10, ATG9B, ATOH8, ATP10A, ATP11C, ATP13A4, ATP1A1, ATP1A2, ATP2B1, ATP2B2, ATP2B4, ATP6V1B2, ATP6V1C1, ATP8A1, ATPAF1, ATRNL1, AUNIP, AUTS2, AVIL, AWAT2, AZIN2, B3GAT1, B3GAT2, B3GLCT, B3GNT5, B3GNT7, B4GALT5, BACE2, BACH2, BAG3, BAIAP3, BARX2, BAZ1A, BBOX1, BCAN, BCAR3, BCAS1, BCL11A, BCL11B, BCL2, BCL2L2, BCL7A, BCL7B, BCL9, BCLAF3, BDH2, BDNF, BEAN1, BEND2, BEND5, BHLHE22, BHLHE40, BHLHE41, BIN2, BLVRA, BMAL1, BMAL2, BMP7, BMPER, BNIP5, BRINP1, BRINP2, BTBD3, BTG2, BTN2A2, BTN3A3, BZW2, C11orf87, C12orf56, C14orf132, C16orf89, C1QC, C1QL3, C1QTNF1, C1R, C1orf115, C1orf21, C2CD2L, C3, C3orf80, C4orf36, C9orf50, CA10, CA11, CABLES1, CABLES2, CABP7, CACFD1, CACNA1G, CACNA1I, CACNA2D2, CACNA2D3, CACNB2, CACNG2, CACNG3, CACNG4, CADPS2, CALB1, CALCRL, CALHM2, CALM1, CALN1, CALY, CAMK1D, CAMK1G, CAMK2A, CAMK2B, CAMK2N1, CAMK2N2, CAMSAP3, CAMTA2, CAP2, CARHSP1, CARMIL1, CARTPT, CAV1, CBLB, CBLN4, CBX6, CBY1, CCDC102A, CCDC184, CCDC28B, CCDC3, CCDC71L, CCDC81, CCDC83, CCER2, CCN2, CCND1, CCNP, CCNY, CCT2, CCT5, CD180, CD24, CD2BP2, CD300E, CD36, CD38, CD53, CD59, CD74, CD81, CD9, CDC42, CDC42EP1, CDC42EP4, CDCA7L, CDH11, CDH13, CDH18, CDH2, CDH20, CDH22, CDH3, CDH7, CDH8, CDH9, CDHR1, CDK14, CDK19, CDK20, CDK4, CDK5R2, CDKAL1, CDKL1, CDKN1A, CELF3, CELF4, CEMIP, CENPF, CEP126, CERK, CERKL, CFAP43, CFAP46, CFAP58, CHCHD3, CHDH, CHEK2, CHI3L1, CHL1, CHN1, CHRM1, CHRM2, CHRM3, CHRNA2, CHRNA4, CHRNA6, CHRNG, CHST15, CHST8, CHSY1, CIB2, CILK1, CISH, CIT, CKAP5, CLCNKA, CLDN10, CLDN11, CLEC2L, CLIC4, CLIP4, CLMP, CLOCK, CLSTN1, CLSTN2, CLSTN3, CLU, CMKLR1, CMTM3, CMTM5, CNDP1, CNIH3, CNNM1, CNOT4, CNPPD1, CNR1, CNST, CNTN6, CNTNAP1, CNTNAP2, CNTROB, COBL, COG7, COL13A1, COL16A1, COL1A1, COL26A1, COL3A1, COL4A1, COL4A2, COL4A5, COL5A1, COL5A2, COL5A3, COL6A1, COL6A3, COLGALT2, COPS7B, CORO1C, CORO2B, CORO6, COTL1, CPD, CPE, CPEB2, CPLX1, CPLX2, CPNE2, CPNE5, CPNE6, CPNE7, CPNE9, CPT1A, CPXM1, CRABP1, CRACDL, CRB1, CRB2, CREB3L4, CRH, CRHBP, CRISPLD2, CRLS1, CRMP1, CRNKL1, CROT, CRTAC1, CRY1, CRYAB, CSDC2, CSF1, CSF1R, CSK, CSNK1E, CSPG5, CSRP2, CST3, CTBS, CTDSP1, CTNNA1, CTNNA3, CTNNB1, CTNND2, CTSC, CTSD, CTSV, CTTNBP2, CTTNBP2NL, CTXN3, CTXND1, CUEDC1, CXCL14, CXCR4, CXXC5, CYB561, CYB5R3, CYBB, CYBRD1, CYFIP1, CYLD, CYP19A1, CYP1A1, CYP1B1, CYP27C1, CYP2J2, CYP46A1, CYS1, CYSTM1, CYTH4, CYTIP, DAAM1, DAAM2, DAB1, DACH1, DACH2, DACT1, DAP, DBH, DBI, DBN1, DBNDD2, DBX2, DCAF11, DCDC2, DCDC2C, DCLK3, DCX, DDHD2, DDIT4L, DDN, DDO, DDX31, DECR1, DEFB135, DENND2A, DENND4A, DEPTOR, DES, DET1, DGKA, DGKB, DGKD, DGKG, DGKZ, DHCR7, DHDH, DHPS, DHRS13, DHX32, DHX57, DHX58, DIAPH1, DIO2, DIPK1C, DIPK2A, DIRAS2, DKK3, DLC1, DLEU7, DLG1, DLGAP3, DLX6, DMTN, DNAH11, DNAJB1, DNAJC1, DNM1, DNMT3B, DNTTIP1, DOC2A, DOCK1, DOCK10, DOCK11, DOCK8, DOK4, DOK5, DOT1L, DPF1, DPF3, DPT, DPYS, DPYSL2, DPYSL3, DPYSL5, DRC5, DRD1, DSCAML1, DSE, DSG3, DTX3L, DUOXA2, DUSP3, DUSP4, DYNC1I2, DYNLL2, DYRK4, EBF3, EBP, ECE1, ECE2, ECM2, EDIL3, EDNRB, EEF1A1, EEPD1, EFCAB5, EFEMP1, EFHC2, EFHD2, EFNA5, EFNB3, EFR3A, EGFL6, EGFLAM, EGFR, EGLN3, EGR1, EGR2, EGR3, EGR4, EHBP1, EHD1, EHD2, EHD3, EHD4, EIF3D, EIF3L, EIF4A3, EIF4E1B, EIF4E3, EIF4EBP1, EIF5A2, ELAPOR2, ELAVL3, ELF1, ELF2, ELL2, ELOA, ELOVL6, EMCN, EMILIN3, EML2, ENGASE, ENPEP, ENPP2, ENPP4, ENPP6, ENTPD2, ENTPD3, EPAS1, EPB41, EPB41L3, EPB41L4B, EPC1, EPDR1, EPHA3, EPHA4, EPHB1, EPHB2, EPHX4, EPRS1, ERBB4, ERC1, ERCC1, EREG, ERF, ERG28, ERGIC3, ERMN, ESYT2, ETFDH, ETNK2, ETNPPL, ETS2, ETV6, EXD2, EXPH5, EXT2, EXTL1, EYA4, EZR, F12, F13A1, F3, FAABTP, FAAP100, FABP3, FADS3, FAIM2, FAM107A, FAM107B, FAM110B, FAM110C, FAM111A, FAM117B, FAM131A, FAM149A, FAM163B, FAM171A1, FAM178B, FAM20A, FAM217B, FAM222A, FAM43A, FAM81A, FAR2, FARP1, FAT1, FAXDC2, FBLIM1, FBLN1, FBLN2, FBLN5, FBLN7, FBN2, FBP1, FBXL16, FBXL17, FBXL7, FBXO17, FBXO30, FBXO32, FBXO33, FBXO34, FBXO6, FBXW9, FCHSD2, FCRL3, FDFT1, FDPS, FERMT1, FERRY3, FEZF2, FFAR4, FGD1, FGD2, FGD3, FGD6, FGF1, FGF10, FGF11, FGF12, FGF14, FGF18, FGF2, FGF7, FGF9, FGFR1, FGFR2, FGFR3, FGL2, FHDC1, FHL2, FHL5, FIBIN, FILIP1, FKBP14, FKBP7, FLAD1, FLNC, FLRT2, FLRT3, FMN2, FMNL1, FMOD, FNBP1L, FNDC1, FOS, FOXG1, FOXO4, FOXP1, FREM3, FRMD3, FRMD4B, FRMD6, FRMPD1, FRY, FRZB, FSTL4, FSTL5, FUT8, FYN, FZD1, FZD8, FZR1, GAB3, GABPB1, GABRA1, GABRA2, GABRA3, GABRA4, GABRA5, GABRD, GAD1, GAD2, GADD45A, GAL3ST1, GALNT14, GALNT15, GALNT16, GALNT8, GALNT9, GALNTL6, GAP43, GAREM1, GAS2L3, GASK1B, GATM, GCA, GCG, GCLC, GCNT2, GCNT4, GDA, GDAP1L1, GDF10, GDF11, GDF5, GDF9, GDPD2, GEM, GEMIN5, GFAP, GFRA2, GFRA4, GGN, GID8, GIMAP4, GIMAP6, GINS2, GJA8, GLB1L2, GLCE, GLIPR2, GLIS3, GLRA2, GLRA3, GLUL, GMIP, GNA14, GNAI2, GNAT3, GNAZ, GNB4, GNG2, GNG3, GNG7, GOLIM4, GOLM1, GOT1, GPATCH2L, GPC2, GPC4, GPC5, GPD1, GPHA2, GPN1, GPNMB, GPR12, GPR146, GPR153, GPR158, GPR161, GPR173, GPR176, GPR26, GPR27, GPR34, GPR37L1, GPR52, GPR6, GPR61, GPR68, GPR85, GPR88, GPRC5B, GPRIN1, GPRIN2, GPSM1, GPSM2, GRAMD1A, GRAMD1B, GRAMD1C, GRAMD2B, GRB14, GRB2, GREB1, GRHL2, GRIA1, GRIA4, GRID1, GRIK1, GRIK3, GRIK4, GRIN2A, GRIP1, GRM3, GRM7, GRM8, GRN, GRP, GSDME, GSG1L, GSKIP, GSN, GSTM4, GSX2, GTF2E2, GTPBP1, GTPBP2, GUCY1A1, GUCY1B1, H1-2, H2AC6, HAPLN1, HAS2, HAS3, HBB, HBEGF, HBP1, HCN1, HCN4, HDAC2, HEPACAM, HEPH, HES6, HES7, HEXIM1, HEY1, HEY2, HFE, HHAT, HHATL, HHEX, HLF, HMGCR, HMGCS1, HNRNPA0, HOMER2, HP1BP3, HPCAL1, HPCAL4, HPDL, HR, HS3ST4, HS3ST5, HS6ST2, HS6ST3, HSD17B6, HSDL1, HSDL2, HSPA2, HSPB6, HSPB8, HTR2A, HTR2C, HTR3A, HTR4, HTR5A, HTR6, HTRA1, ICAM5, ID2, ID3, IDH1, IFFO2, IFIT1, IGFBP2, IGIP, IGSF1, IGSF11, IGSF3, IGSF9, IKZF1, IL10RA, IL13RA1, IL16, IL1RAP, IL1RAPL2, IL34, IL4R, IL6ST, IL9, INF2, ING1, INHBA, INKA2, INPP4A, INPP4B, INPP5A, INSIG1, INSYN2A, INSYN2B, INTS12, INTS13, INTS4, IP6K2, IQCF3, IQSEC1, IQSEC2, IRF2, IRF8, IRGC, ISLR2, ISYNA1, ITGA1, ITGA6, ITGA9, ITGAM, ITGAV, ITGB2, ITGB4, ITGB5, ITM2B, ITM2C, ITPKA, ITPR2, IVNS1ABP, JADE1, JADE2, JADE3, JAK1, JAM2, JCAD, JDP2, JMJD6, JPT1, JUP, KALRN, KANK1, KANK2, KANSL2, KAT2B, KCNA1, KCNA2, KCNA4, KCNAB1, KCNAB2, KCNB1, KCNC2, KCND1, KCND2, KCNF1, KCNG1, KCNH1, KCNH3, KCNH5, KCNH8, KCNIP3, KCNIP4, KCNJ10, KCNJ16, KCNJ3, KCNJ4, KCNJ5, KCNJ9, KCNK1, KCNK10, KCNK12, KCNK3, KCNMB1, KCNMB2, KCNN2, KCNQ3, KCNS1, KCNS2, KCNS3, KCNT2, KCTD1, KCTD10, KCTD11, KCTD12, KCTD15, KCTD16, KCTD5, KCTD8, KDM1A, KDM4B, KDM5B, KERA, KHSRP, KIAA0408, KIAA0586, KIAA1217, KIAA1671, KIDINS220, KIF17, KIF20B, KIF21B, KIF26A, KIF3B, KIF5A, KLF15, KLF5, KLF7, KLF9, KLHDC3, KLHDC8A, KLHDC8B, KLHL1, KLHL13, KLHL14, KLHL29, KLHL34, KLHL4, KLHL40, KLHL7, KLRK1, KMO, KREMEN1, KRT1, KRT222, KRT28, KRT5, KRT83, L1CAM, L3MBTL3, L3MBTL4, LAMA1, LAMB2, LAMB3, LAMP1, LAMP5, LANCL2, LAPTM5, LBR, LCP1, LCP2, LDAF1, LDB3, LDHD, LDLRAD4, LDLRAP1, LFNG, LGALS3, LGI1, LGI3, LGI4, LGR6, LHFPL2, LHFPL6, LHPP, LHX2, LIF, LIMS2, LIN7A, LINGO2, LIPG, LMNB1, LMO4, LMO7, LMOD1, LONRF1, LOXL2, LPAR2, LPIN2, LPL, LRATD1, LRBA, LRFN4, LRIG1, LRP10, LRP11, LRP4, LRRC1, LRRC3, LRRC32, LRRC3B, LRRC4C, LRRC53, LRRC55, LRRC73, LRRC75B, LRRC8A, LRRC8B, LRRC8C, LRRK1, LRRK2, LRRTM3, LRRTM4, LTBP1, LTBP4, LTC4S, LUZP2, LY75, LY86, LYN, LYPD1, LYPD6, LYRM9, LYVE1, LYZ, MACO1, MACROH2A2, MAF, MAF1, MAG, MAGED1, MAGED2, MAGEL2, MAN1A2, MAN1C1, MANEA, MANSC1, MAOB, MAP1B, MAP2K1, MAP4, MAP6, MAP7, MAP7D3, MAPK10, MAPK13, MAPK4, MAPK7, MAPK9, MARCKSL1, MAST3, MATCAP1, MATK, MATN2, MB21D2, MBNL1, MBOAT1, MBP, MCAM, MCC, MCF2, MCHR1, MCHR2, MCMBP, MCOLN3, MCU, MCUB, MDFI, ME3, MEAF6, MED12L, MED17, MED18, MED19, MED29, MEF2C, MEF2D, MEGF10, MEGF11, MEIS2, MEOX1, MEPE, MERTK, METAP1, METRN, MEX3A, MFAP2, MFAP3L, MFGE8, MGAT4C, MGLL, MGST1, MICAL2, MICALL1, MICOS10, MID1IP1, MIEF2, MKLN1, MKNK1, MKRN2, MKRN3, MLC1, MLLT3, MLXIPL, MMP14, MMP24, MMP25, MN1, MOB3B, MOBP, MOGS, MPP2, MPP7, MPPED1, MRC1, MRPS16, MRTFB, MSANTD1, MSI2, MSRB3, MT2A, MT3, MTA2, MTCH1, MTFP1, MTO1, MTSS1, MTTP, MTUS1, MTUS2, MUC19, MX1, MYBPC1, MYC, MYCL, MYCN, MYD88, MYH2, MYLIP, MYLK, MYO16, MYORG, MYRIP, N4BP2L1, NACC2, NALCN, NAPA, NARF, NCALD, NCAM1, NCAM2, NCAN, NCAPG2, NCAPH, NCDN, NCEH1, NCF2, NCKAP1L, NCOA1, NCOA5, NCR3LG1, NDNF, NDP, NDRG1, NDRG2, NDRG3, NDST3, NEBL, NECAB1, NECAB2, NEDD9, NEFL, NEK7, NENF, NEO1, NET1, NETO1, NEUROD1, NEUROG2, NFATC1, NFE2L3, NFIB, NGB, NGEF, NGFR, NHERF1, NHLH1, NHLH2, NHSL1, NIBAN2, NID1, NINJ1, NIPAL1, NIPAL3, NIPAL4, NIPSNAP1, NIPSNAP3A, NKAIN1, NKD1, NKIRAS2, NKX6-1, NLGN1, NLGN3, NLK, NLN, NMRK1, NMU, NNAT, NOD2, NOL4L, NPAS2, NPAS3, NPNT, NPPA, NPTX1, NPTX2, NPTXR, NPY2R, NQO1, NR1D2, NR1H4, NR2E1, NR3C1, NR3C2, NR4A2, NR5A1, NRCAM, NREP, NRGN, NRIP3, NRN1, NRP1, NRP2, NRROS, NRSN1, NRXN1, NRXN3, NSDHL, NSG1, NSG2, NT5E, NTNG1, NTNG2, NTRK2, NTSR1, NTSR2, NUAK1, NUAK2, NUDT10, NUDT18, NUP210, NUP85, NUP88, NUP93, NXN, NXPH4, NYNRIN, OAF, OARD1, OAS3, OASL, OAT, OCA2, OGDH, OGFRL1, OGN, OIP5, OLFM1, OLFM4, OLIG1, OLIG2, OMG, ONECUT2, OPALIN, OPN3, OPRK1, OR2C3, OR4K1, OSBP2, OSGIN1, OSTF1, OTOF, OTX1, OVOL2, OXGR1, OXSR1, P2RY1, P2RY12, PA2G4, PABIR2, PACC1, PACSIN1, PACSIN2, PACSIN3, PADI2, PAG1, PAGE3, PAK6, PALD1, PALLD, PALM3, PALMD, PAM, PAMR1, PAPLN, PAQR8, PARD3B, PARD6G, PARM1, PARP14, PARP6, PARVA, PBRM1, PBXIP1, PC, PCBP3, PCBP4, PCCB, PCDH7, PCDHB12, PCDHB14, PCDHGC5, PCGF5, PCNA, PCNX2, PCP4, PCP4L1, PCSK1, PCSK2, PCTP, PDCD4, PDE1B, PDE1C, PDE2A, PDE3A, PDE4C, PDE7B, PDE8B, PDGFA, PDGFB, PDGFC, PDGFRB, PDK2, PDK3, PDLIM5, PDP1, PDPN, PDYN, PDZRN3, PDZRN4, PEG10, PENK, PER2, PER3, PEX11A, PEX5, PEX5L, PFKFB4, PFKP, PGAP3, PGCKA1, PGD, PGGHG, PGLS, PGM5, PHACTR2, PHC2, PHETA1, PHGDH, PHKG1, PHYHIP, PHYHIPL, PIAS3, PIERCE1, PIK3R1, PIK3R3, PIK3R4, PIMREG, PIP4K2A, PIP4K2C, PIP5K1B, PIP5KL1, PITPNA, PITPNM3, PJA1, PKP1, PKP4, PLA2G4A, PLA2G5, PLA2G7, PLAAT1, PLAAT3, PLAT, PLCB1, PLCB2, PLCB4, PLCD3, PLCH1, PLD3, PLD5, PLEKHB1, PLEKHD1, PLEKHG2, PLEKHG3, PLEKHG7, PLEKHH2, PLK5, PLLP, PLN, PLP1, PLPP1, PLPP2, PLPP3, PLPP4, PLPPR2, PLPPR3, PLS3, PLXNB3, PLXNC1, PLXND1, PM20D2, PMP2, PMP22, PNCK, PNMA2, PNMA5, PNMA8A, PNMA8B, PNOC, PODNL1, POLD4, POLR1G, POLR2C, PON2, POP4, POPDC3, POSTN, POU3F2, PPARD, PPARGC1B, PPEF1, PPFIA2, PPFIBP1, PPIP5K1, PPM1G, PPM1H, PPM1J, PPP1R12B, PPP1R14A, PPP1R14B, PPP1R14C, PPP1R1B, PPP1R1C, PPP1R3C, PPP1R3F, PPP2R2C, PPP2R5B, PPP3CA, PPP3CC, PPP4C, PPT1, PRAG1, PRDM8, PREX1, PREX2, PRICKLE2, PRKAB1, PRKCB, PRKCD, PRKCG, PRKG1, PRKN, PRMT1, PRMT2, PRMT8, PRNP, PROK2, PROM1, PROX1, PRR18, PRR29, PRRG1, PRSS12, PRSS23, PRSS57, PSAP, PSD2, PSRC1, PTBP2, PTBP3, PTCHD1, PTER, PTF1A, PTGDR2, PTGDS, PTGER3, PTGER4, PTGR3, PTGS1, PTGS2, PTH2R, PTHLH, PTK2B, PTK7, PTN, PTPN1, PTPN13, PTPN3, PTPRA, PTPRB, PTPRE, PTPRJ, PTPRM, PTPRN, PTPRO, PTPRT, PTX4, PUM2, PURA, PYCR1, PYGM, QPCT, QRFPR, QTMAN, R3HDM1, RAB11FIP4, RAB15, RAB26, RAB3B, RAB3C, RAB40B, RAB6B, RABGAP1L, RAC3, RAD21L1, RAE1, RAI2, RALGDS, RAMP1, RAMP3, RANBP17, RANBP3L, RAP1GAP, RAPGEF4, RAPGEF5, RARB, RARRES2, RASAL1, RASGEF1A, RASGEF1B, RASGRF1, RASGRF2, RASGRP1, RASGRP2, RASL10B, RASL11B, RASL12, RASSF2, RASSF4, RASSF5, RASSF8, RBM20, RBP5, RCAN2, RCN1, RELB, REPS2, RERGL, RESF1, RFTN1, RFTN2, RFX4, RGL1, RGMA, RGR, RGS14, RGS20, RGS4, RGS5, RGS6, RGS8, RHBDL1, RHBDL3, RHOBTB1, RHOBTB2, RHOBTB3, RHOC, RHOV, RIBC1, RIMBP2, RIMS1, RIMS2, RIMS4, RIN2, RIOX2, RNASE6, RNF112, RNF122, RNF144B, RNF152, RNF19A, RNF19B, RNF43, ROBO1, ROBO3, ROBO4, ROCK2, RORA, RPH3A, RPL10, RPL4, RPP25, RPRM, RPS6KA1, RPS6KA2, RRAGD, RRP36, RSPO2, RSPO3, RTBDN, RTCB, RTKN, RUBCNL, RUNX1T1, RUSC1, RUVBL1, RXRG, S100A1, S100A13, S100A16, S100B, S1PR1, SAC3D1, SACM1L, SAMD14, SAMD4A, SAMD5, SAMD9L, SASH1, SASH3, SATB1, SATB2, SBK1, SCAPER, SCARA5, SCG2, SCGN, SCMH1, SCN1B, SCN2A, SCN2B, SCN5A, SCN8A, SCN9A, SCRN1, SCUBE1, SCUBE3, SDC2, SDC3, SDC4, SDK2, SDR16C5, SDS, SEC14L2, SEC24D, SEC31A, SELENBP1, SELENOM, SELENOP, SELPLG, SEMA3B, SEMA3F, SEMA4F, SEMA4G, SEMA5A, SEMA5B, SEMA6C, SERINC2, SERPINA7, SERPINF1, SERTM1, SERTM2, SESN2, SEZ6L, SF3B3, SFMBT1, SFRP5, SFXN2, SFXN5, SGCD, SGMS1, SH2D4B, SH2D5, SH3BGRL2, SH3BP1, SH3BP2, SH3BP4, SH3GL3, SH3RF1, SH3RF2, SH3RF3, SHBG, SHF, SHFL, SHISA2, SHISA8, SHISAL2B, SHROOM2, SHTN1, SIAE, SIAH3, SIDT1, SIL1, SIM2, SIPA1L1, SIPA1L2, SIRAL2, SLA, SLAIN2, SLAMF1, SLC10A4, SLC12A5, SLC13A3, SLC14A1, SLC15A2, SLC16A12, SLC16A9, SLC17A7, SLC18A3, SLC1A2, SLC1A3, SLC1A4, SLC1A6, SLC20A2, SLC24A2, SLC24A3, SLC24A4, SLC25A18, SLC25A29, SLC25A37, SLC25A45, SLC25A48, SLC26A8, SLC27A2, SLC29A2, SLC2A12, SLC2A13, SLC2A3, SLC2A5, SLC30A1, SLC30A3, SLC30A4, SLC32A1, SLC35F2, SLC35F3, SLC38A3, SLC39A12, SLC39A14, SLC39A8, SLC41A1, SLC46A3, SLC47A1, SLC4A4, SLC4A5, SLC60A1, SLC6A1, SLC6A11, SLC6A17, SLC6A2, SLC7A10, SLC7A11, SLC7A2, SLC7A4, SLC7A5, SLC7A8, SLC8A2, SLC9A1, SLC9A2, SLC9A5, SLC9A9, SLCO1C1, SLCO2B1, SLCO3A1, SLCO5A1, SLFN5, SLIT2, SLIT3, SLITRK1, SLITRK2, SMAD3, SMAP2, SMARCE1, SMIM10, SMIM20, SMIM43, SMIM45, SMO, SMOC1, SMPD3, SMYD5, SNAP25, SNCA, SNCAIP, SNCB, SNCG, SNPH, SNTA1, SNTB1, SNTG2, SNX1, SNX11, SNX21, SNX33, SOD2, SOHLH1, SORBS2, SORBS3, SORCS1, SORCS3, SORL1, SORT1, SOSTDC1, SOWAHC, SOX10, SOX11, SOX12, SOX2, SOX4, SOX8, SP140, SPAG6, SPARC, SPARCL1, SPAST, SPATA16, SPATA20, SPATS2L, SPECC1, SPECC1L, SPI1, SPIN4, SPOCK2, SPON1, SPON2, SPRY4, SPSB4, SPTSSB, SPX, SQLE, SRGAP1, SRGAP2, SRM, SRP68, SRPRA, SRPX, SRRM4, SS18L1, SSBP2, SSBP3, SSPN, SST, SSTR1, SSTR3, ST18, ST3GAL6, ST6GAL1, ST6GALNAC5, ST6GALNAC6, ST7, ST8SIA2, ST8SIA3, ST8SIA5, STAB1, STAC, STAMBPL1, STAT1, STAT6, STAU1, STEAP2, STIM1, STK17B, STK32B, STMN1, STMN2, STMN4, STRIP2, STUM, STX3, STX6, STXBP1, STXBP5L, STXBP6, SULF1, SULT1E1, SULT4A1, SUMF1, SUSD4, SUSD5, SV2B, SVEP1, SYBU, SYN1, SYN2, SYNDIG1L, SYNE2, SYNGR3, SYNJ2, SYNPO, SYP, SYT1, SYT12, SYT13, SYT16, SYT17, SYT2, SYT4, SYT6, SYTL2, SYTL4, SZRD1, TAB3, TAC3, TACC1, TAF4B, TAF7L, TAFA1, TAGLN3, TAL2, TAMALIN, TAPBPL, TAPT1, TAS1R1, TBC1D16, TBC1D22B, TBC1D9, TBR1, TBX18, TCF4, TCFL5, TCP1, TDP1, TDRD3, TDRD6, TEF, TEKT1, TEKT3, TENM1, TENM2, TENM4, TES, TESC, TESK2, TESPA1, TET3, TEX261, TFEC, TFRC, TGFA, TGFB3, TGFBR2, TGFBR3, THBD, THOC5, THRB, THSD4, THSD7A, THY1, TIAM1, TICAM1, TIFA, TIGD2, TIMD4, TIMP2, TIMP3, TINAGL1, TINF2, TIPE3, TKTL1, TLCD3A, TLCD3B, TLCD4, TLCD5, TLN2, TLR3, TLR4, TMBIM1, TMC1, TMCC1, TMCO4, TMED4, TMED8, TMEM100, TMEM102, TMEM108, TMEM117, TMEM120A, TMEM131L, TMEM132B, TMEM132C, TMEM132D, TMEM132E, TMEM150A, TMEM151B, TMEM163, TMEM176A, TMEM176B, TMEM184B, TMEM200A, TMEM200C, TMEM201, TMEM223, TMEM229A, TMEM233, TMEM266, TMEM273, TMEM35A, TMEM37, TMEM38A, TMEM51, TMEM52, TMEM74B, TMEM86A, TMEM98, TMOD1, TMSB15A, TMT1A, TMT1B, TMTC2, TMX3, TNC, TNFRSF11A, TNFRSF19, TNFRSF1A, TNFRSF1B, TNFSF10, TNFSF13B, TNNT2, TNPO3, TNS1, TNS3, TOLLIP, TOM1L1, TOM1L2, TOP2B, TOX2, TP53I11, TPBGL, TPD52L1, TPGS2, TPST1, TRAF3, TRAF4, TRAFD1, TREM2, TREML1, TRH, TRHDE, TRIM13, TRIM2, TRIM24, TRIM25, TRIM36, TRIM44, TRIM46, TRIM62, TRIM67, TRIM9, TRIP13, TRIP4, TRIR, TRMT10A, TRO, TRPC4, TRPM2, TRPM6, TRPS1, TSC22D3, TSHZ1, TSHZ2, TSKU, TSPAN11, TSPAN14, TSPAN18, TSPAN33, TSPAN9, TST, TTC12, TTC23, TTC28, TTC39B, TTC39C, TTC5, TTC7B, TUBA1C, TUBA4A, TUBB2B, TUBB3, TUNAR, TWIST1, TXLNB, TXNDC16, TXNRD2, TYRO3, TYROBP, UBA1, UBE2I, UBE2R2, UBE2Z, UBTD2, UBXN1, UGT8, UMODL1, UNC13C, UNC5C, UNC80, USP2, USP21, USP25, USP31, USP39, USP43, USP46, USP7, UST, UTRN, VAMP1, VANGL1, VASH1, VASH2, VAV3, VCAN, VCL, VEGFB, VEPH1, VGF, VIP, VIPR1, VIT, VLDLR, VMO1, VPS13A, VPS72, VRK1, VSIG4, VSIR, VSNL1, VSTM2A, VSTM2L, VSX1, VTA1, VWA3B, VWA5A, VWA5B1, VWC2, VWC2L, VXN, WAC, WASL, WDR20, WDR48, WDR76, WDR89, WFDC1, WFIKKN2, WFS1, WHRN, WIF1, WIPF1, WIZ, WLS, WNK3, WNT10A, WNT10B, WNT4, WNT6, WNT9A, WSCD1, WSCD2, WWC1, WWC2, XK, XPC, XPNPEP1, XPO5, XPR1, YAP1, YBX2, YIPF3, YJEFN3, YPEL2, YPEL4, ZACN, ZBTB34, ZBTB4, ZBTB46, ZBTB7A, ZBTB7B, ZBTB7C, ZBTB8B, ZC3H12B, ZC3HC1, ZCCHC12, ZCCHC24, ZCCHC3, ZDBF2, ZDHHC14, ZDHHC15, ZDHHC2, ZDHHC22, ZDHHC23, ZDHHC9, ZFP2, ZFP36, ZFP36L1, ZFP36L2, ZFP69, ZFP69B, ZFPM2, ZFYVE28, ZMAT3, ZMAT4, ZNF124, ZNF174, ZNF202, ZNF217, ZNF250, ZNF263, ZNF267, ZNF281, ZNF282, ZNF3, ZNF34, ZNF345, ZNF365, ZNF385A, ZNF385B, ZNF485, ZNF488, ZNF549, ZNF570, ZNF616, ZNF627, ZNF639, ZNF660, ZNF682, ZNF689, ZNF704, ZNF766, ZNF821, ZNF831, ZNF84, ZNRF1, ZSCAN2, ZSCAN9, ZSWIM7
